Paper: PMC13705351
Gene lists read by software from the paper's tables and supplementary files (Rummagene). Names were converted to human gene symbols, whatever the organism studied; row order is not kept.

Column: v1.xml-Table_1-Target
Genes (8): ADORA3 CHRM3 CTSK HTR2B MAOB NPY5R NT5E SLC1A3
